Paper: PMC13702325
Source: Rummagene, which extracts columns of genes from supplementary tables. Genes are given as human symbols even where the study used another organism, and not in the table's order.

Column: v1.xml-Table_1-Gene_Symbol
Genes (20): PKIG, FAM171B, DIP2C, OAZ1, NSG1, FAM171A2, NMT2, ST3GAL5, PITRM1, TSLIG3A, RAB40B, TNFRSF17, DOK5, INSR, ZCCHC14, FARP1, ADAM10, PAPSS1, SLC23A2, PDE9A

Column: v1.xml-Table_2-Gene_Symbol
Genes (20): TAF6L, RNF187, NTRK3, VSX1, EFNB2, BTN2A1, SEC14L3, FAM171B, IDO2, OR2K2, CHRNA4, ZNF771, NLGN2, GFRA4, ST3GAL3, ZNF414, BTNL3, GNAZ, LILRB3, FAM171A1
